Paper: PMC6834641
Source: Rummagene, which extracts columns of genes from supplementary tables. Genes are given as human symbols even where the study used another organism, and not in the table's order.

Column: fped-07-00443.nxml--Gene
Caption: X-CGD. An overview of pediatric diseases treated with gene-corrected CD34+ cells is given in **Table 1**  Ongoing clinical trials of gene therapy using autologous HSCs to treat inherited disorders in pediatric patientsIL2RGADAWASGp91phoxCD18DCLRE1CHBBFANCAARSAABCD1IDUA
Genes (10): HBB, IL2RG, ARSA, ADA, ABCD1, ITGB2, FANCA, IDUA, DCLRE1C, WAS
